Paper: PMC4619707
Source: Rummagene, which extracts columns of genes from supplementary tables. Genes are given as human symbols even where the study used another organism, and not in the table's order.

Column: pone.0141351.s014.xlsx-Sheet1-Gene
Caption: arrays [42]. Associated genes were involved in a wide variety of pathways and processes (**S4 Table**)  Pathways and biological processes associated with the top 30 filtered SNP-miR-probe associations, sorted by context+ score.Gene Ontology Biological Processes, KEGG, and Reactome pathways with corresponding Bonferroni-corrected p-values (p < 0.05) were acquired from Gene Network (http://genenetwork.nl/genenetwork/, [42]). a SNP effect on miRNA binding: D disrupts an MRE and C creates an MRE. b MAF is based on 1000G pilot 1 CEU population. c Meta-analysis overall Z-scores from Westra et al. [21]. d Association type: C-concordant; U-unconcordant. e Validated: MRE presence in the TarBase, miRTarBase and miRecords.(XLSX)  Click here for additional data file
Genes (22): ACP3, ALDH5A1, BIRC5, CARD9, CCR9, CSF1R, CTSS, CYTH1, GATD3, ISCU, KPNA1, LCP2, MAP6D1, MDM4, MED23, MMD, MMP25, NMI, SLC10A7, SULF2, TBC1D9B, VWDE

Column: pone.0141351.s013.xlsx-Sheet1-HUGO
Caption: of 217 MRE-SNPs, 57 miRNAs, and 241 probes corresponding to 206 genes (Table 1, **S3 Table**)  Filtered set of MRE-SNP associations.Only associations where the MRE was predicted by all three target prediction algorithms and the targeting miRNA was present in both the blood-expressed consensus list of miRNAs and the miRBase “high confidence” list are reported in the filtered data set. a SNP effect on miRNA binding: D disrupts an MRE and C creates an MRE. b MAF is based on 1000G pilot 1 CEU population. c Number of cis-eQTL SNPs from the LD block (R2 = 1, 1000G pilot 1, CEU). d Z-scores from Westra et al. [21] are averaged for LD block (R2 = 1); FDR < 0.05 for all associations. e Association type: C-concordant; U-unconcordant.(XLSX)  Click here for additional data file
Genes (203): A4GALT, ACP3, ADGRG3, ALDH5A1, ANKRD10, ANKS3, AOC1, APOL2, ARHGEF7, ATP2A3, AZIN1, BCAT1, BICD2, BIRC5, BRD3, C15orf61, CANT1, CAPN12, CARD9, CARHSP1, CASP7, CBL, CBX7, CCDC117, CCR9, CD69, CD83, CDC50A, CEACAM3, COG5, COL17A1, CRISPLD2, CRLF3, CSE1L, CSF1R, CTSB, CTSS, CYBC1, CYTH1, DDIT4, DIDO1, DLD, DSTYK, EDEM1, EFCAB14, EIF2B2, EIF4EBP2, ENPP4, ERO1B, ETNK1, EXOC8, FAHD1, FAM20B, FAM219B, FBXO34, FDX1, FERRY3, FHIP2A, FLYWCH1, FLYWCH2, FRAT1, G3BP2, GAA, GALNT4, GATAD2B, GATD3, GCLM, GDE1, GDI2, GNA12, GOLGA3, GOLT1B, GSTA4, GUCD1, HNMT, HOXB2, IFT38, IGF1R, ILRUN, INPP5E, IRF8, ISCU, ITGAM, JAG1, JMJD4, KCTD12, KCTD20, KIAA0040, KLHDC10, KLHL42, KMO, KPNA1, KREMEN1, LARS1, LBH, LCP2, LPGAT1, LPP, LSM11, LSS, LYRM4, MAN2A2, MAP1LC3A, MAP3K20, MAP6D1, MAPRE2, MDFIC, MDGA1, MDM4, MED23, MFAP3, MIER1, MMAB, MMD, MMP25, MPZL1, MTG2, MVB12B, MXRA7, MYBPH, N4BP1, NAA38, NDFIP1, NECTIN2, NIN, NMI, NUCKS1, NUFIP2, NUMA1, OAS3, OLFM4, OSTM1, OTULIN, PARVG, PDCD6IP, PIM1, PKNOX1, PLEKHA3, PLEKHB1, POC1B-GALNT4, POLDIP3, POLR2L, PPARD, PPM1F, PPP1R3B, PRICKLE1, PRKRIP1, RAB27A, RAB2B, RAB36, RBSN, RDH13, RERE, RIMS3, RPA1, RTL6, SBF2, SEC62, SEMA4A, SESTD1, SLC10A7, SLC30A7, SLC35F2, SLC38A1, SLC48A1, SLC6A6, SNX30, SOCS5, SPOCK2, SSR1, STK17A, SULF2, SYNE2, SZRD1, TATDN2, TBC1D9B, TENT5C, TLNRD1, TMBIM1, TMED9, TMEM121B, TMEM220, TNFAIP2, TNFAIP6, TOMM22, TRAM2, TREML4, TRIM44, UBE2Q1, UNC45A, VAMP4, VAT1, VRK2, VSIR, VWDE, WDR45B, XPO4, YOD1, ZDHHC6, ZNF148, ZNF282, ZNF830, ZNF831

Column: pone.0141351.s015.xlsx-Leht_1-Gene
Caption: MRE-SNPs contains 10 (4.6%) variants, associated with 12 traits that overlap with GWAS hits (**S5 Table**)  Overlap of the filtered set of MRE-SNPs with the GWAS Catalog.(XLSX)  Click here for additional data file
Genes (9): CCDC117, CD69, COG5, GOLGA3, ILRUN, IRF8, MDM4, N4BP1, SLC48A1
